Paper: PMC8635160
Gene lists read by software from the paper's tables and supplementary files (Rummagene). Names were converted to human gene symbols, whatever the organism studied; row order is not kept.

Column: Table1.xlsx-Sheet1-gene
Caption: Click here for additional data file
Genes (148): HSPA5, HIF1A, ACSF2, MAP3K5, PIK3CA, ACVR1B, SOCS1, VEGFA, ATM, GCH1, AKR1C3, EMC2, RPL8, NCOA4, IL6, ATG13, ATF3, HSPB1, GPT2, HIC1, TXNRD1, DPP4, AKR1C2, TSC22D3, SNX4, MAPK9, CHMP6, KEAP1, DUSP1, SLC2A12, ANO6, HELLS, MYB, NNMT, TRIB3, NFE2L2, GCLC, GABPB1, MT1G, BACH1, NQO1, NOX1, ACO1, NCF2, PHKG2, SRXN1, AURKA, ALOX5, CYBB, PTGS2, TUBE1, IFNG, FBXW7, DUOX1, CAPG, NF2, MAFG, NOX4, LPCAT3, ARRDC3, LAMP2, NFS1, RRM2, SRC, HSF1, STMN1, SIRT1, TLR4, WIPI2, FTL, ATG3, ATG4D, MAPK14, ENPP2, CHMP5, BECN1, HSD17B11, SLC2A8, ZFP69B, OTUB1, ALB, CDKN2A, ZFP36, TFAP2C, ALOX15, LPIN1, HILPDA, TMBIM4, OXSR1, EGLN2, JUN, PRKAA1, PML, HMGB1, GABARAPL2, ZEB1, PCK2, BID, EIF2AK4, CD44, PLIN4, KLHL24, JDP2, EIF2S1, RGS4, CEBPG, BNIP3, ZNF419, GDF15, ELAVL1, G6PD, SETD1B, IDH1, PEBP1, ABCC1, NOS2, ULK2, ALOX12B, SLC40A1, CISD1, RB1, MAPK8, NRAS, IREB2, YWHAE, MAPK1, HRAS, STAT3, TF, SP1, PANX1, PGD, BMAL1, FANCD2, SLC7A11, YY1AP1, MTDH, SLC38A1, CAV1, ATG5, MTOR, GPX4, SLC2A6, PRDX1, MUC1, BRD4, AKR1C1, TP63
